Source: Rummagene, which extracts columns of genes from supplementary tables. Genes are given as human symbols even where the study used another organism, and not in the table's order.

Genes (10): ACOT4, DYNC1I2, FYB2, HOXC6, MCTP2, NRAP, PARD3B, RAB3C, RAPGEF4, TAFA2
Column: pone.0116920.s001.docx-0-Gene
Caption: OATS. There were no significant results; however, a number of suggestive results were observed (**S1**)  Cross-sectional hippocampal volume GWAS meta-analysis top results when using age, sex and scanner type as covariates.(DOCX)  Click here for additional data file

Genes (14): ABCA4, ACOT4, CSMD1, DCDC1, DNMBP, FCHO1, FYB2, HOXC6, MCTP2, METAP1D, PARD3B, RAB31, TFG, XKR6
Column: pone.0116920.s002.docx-0-Gene
Caption: were no significant results; however, a number of suggestive results were observed (S1 and **S2**)  Cross-sectional hippocampal volume GWAS meta-analysis top results when using age, sex, scanner type and ICV as covariates.(DOCX)  Click here for additional data file

Paper: PMC4308067
